Paper: PMC9670597
Gene lists read by software from the paper's tables and supplementary files (Rummagene). Names were converted to human gene symbols, whatever the organism studied; row order is not kept.

Column: mmc5.xlsx-Supplementary_Table_5-Supplementary_Table_5_List_of_proteins_identified_by_network_diffusion
Caption: Multimedia component 5
Genes (44): AAGAB ANKRD46 APPBP2 COPB1 DCDC2 DYNLT1 EFS EIF3F EWSR1 FKBP6 GDPD5 GLMN GMCL1 GORASP1 ITGB1BP1 KASH5 KCNF1 LCK LIME1 MANBAL MIEF1 MRPL53 MTAP NRM OPTN PPP1CC RABAC1 RABIF RACK1 RECK RGL3 RTRAF SGTB SLC10A1 SNAPC3 SPSB3 TMEM176A TMEM31 TMEM86B UBE2G2 UBL7 UBQLN1 UBQLN2 VSNL1
